Paper: PMC11814316
Source: Rummagene, which extracts columns of genes from supplementary tables. Genes are given as human symbols even where the study used another organism, and not in the table's order.

Column: 41408_2025_1227_MOESM1_ESM.docx-1-Unnamed_1
Genes (19): ASXL1, ASXL2, CBL, CSF3R, DNMT3A, EZH2, JAK1, JAK2, JAK3, KIT, KRAS, NRAS, PTPN11, RAD21, SETD2, SMC1A, SMC3, TET2, WT1
